Paper: PMC12250309
Gene lists read by software from the paper's tables and supplementary files (Rummagene). Names were converted to human gene symbols, whatever the organism studied; row order is not kept.

Column: ijms-26-06126.nxml-Table_A1-Affected_Gene
Genes (5): RIT1, SOS1, ARAF, RAF1, PTPN11
